Paper: PMC7131892 (part 73 of 222)
Gene lists read by software from the paper's tables and supplementary files (Rummagene). Names were converted to human gene symbols, whatever the organism studied; row order is not kept.

Column: NIHMS1554664-supplement-Sup_DataSet_4.xlsx-GO_ADHD_FB-Unnamed_148
Genes (37): ARHGEF4, AZGP1, CCAR2, CCNB2, CHD3, CLIP1, DRD3, EVC2, F2RL3, FES, FGFR4, FOLR3, GNA13, HDAC3, LCA5, MMAA, MYH11, NPNT, NSG1, P2RY6, PHF21A, PSKH1, PTGIS, RNF113B, RORC, SAMTOR, SKOR1, SLC35B4, SLC4A2, SNRNP48, SORCS3, SYT3, TIAL1, TRPV1, UBXN2A, VDR, ZNF219

Column: NIHMS1554664-supplement-Sup_DataSet_4.xlsx-GO_ADHD_FB-Unnamed_149
Genes (37): AHI1, APOA5, ASTN1, ATF4, BOLL, BRIP1, CAND1, CSPG4, DDI2, DDX19A, E2F7, FANCC, GLMN, GUF1, KALRN, LMNA, MCL1, NCKIPSD, NFRKB, NSG2, PARN, PGAP3, PLCB1, POLR3K, PTK2B, RAC1, ROCK2, RYR2, SLC60A2, SNAI1, SNX33, SST, TRIM33, TTLL9, VIRMA, YWHAZ, ZNF354A

Column: NIHMS1554664-supplement-Sup_DataSet_4.xlsx-GO_ADHD_FB-Unnamed_150
Genes (37): ADRA1A, APOA4, CSPG4, DBNL, DDX4, DMTN, FGF19, GAS6, GATA4, HAUS8, HENMT1, HNRNPK, JUNB, LRP8, MCHR1, MEA1, METTL2B, MYH6, PLXNA4, PTPN6, RPS2, RYR3, SLC26A6, SLC6A19, SPX, STX8, TAOK1, TOMM20, TTLL4, TUBA3E, UBE2C, UMOD, USP39, WNT9A, ZIC1, ZNF202, ZNF385A

Column: NIHMS1554664-supplement-Sup_DataSet_4.xlsx-GO_ADHD_FB-Unnamed_151
Genes (37): ADGRF1, APOC3, AQP1, ARF6, ARMC9, BPNT1, CATSPER3, CENPS, CNTF, CNTNAP2, CSRP3, DGKI, EIF4A3, ENC1, EPHX2, GCM2, GDF7, GSTM2, HES5, HNRNPH1, IRX2, JUP, KIF3A, MYBPC3, ODF2, PKNOX1, RAB43, RIT2, SIK3, SKIL, SLC19A1, SLC26A8, SP2, SYVN1, TFB2M, TIPE3, TRMT10B

Column: NIHMS1554664-supplement-Sup_DataSet_4.xlsx-GO_ADHD_FB-Unnamed_152
Genes (37): ABRA, ADAR, ASZ1, BBS1, BPTF, BRAF, CD300LF, CHRNA10, COMTD1, DLX1, DSC2, ELAC1, EREG, GH1, HNRNPF, IAPP, ILK, KLF4, LGI4, MUC13, NBEA, NEK1, NEK8, PKHD1, PUS10, RHAG, RYR2, SAR1B, SHANK3, SLC1A2, SLC26A6, SPHK1, TRAT1, TSGA10, TUBG1, WNT4, ZNF668

Column: NIHMS1554664-supplement-Sup_DataSet_4.xlsx-GO_ADHD_FB-Unnamed_153
Genes (36): AQP1, B2M, BMP4, CEBPB, CIMAP3, CUX1, CXADR, DHX57, DTNA, DUS3L, E4F1, GLP1R, HAS2, HCRTR1, ICOS, JPH3, LEP, MAP1B, NR5A1, NSD1, ODF2, PCLO, PDZK1, PEA15, PINK1, PITPNM1, RAB3C, RDX, RPS6KA4, SF3B5, SFRP2, SH2B2, SMURF1, SPTBN2, SVBP, TNNI3

Column: NIHMS1554664-supplement-Sup_DataSet_4.xlsx-GO_ADHD_FB-Unnamed_154
Genes (35): APTX, ARAP1, BMPR2, CCR2, CCR6, CD34, CDS1, CLTB, COPS9, DMAP1, GBP5, GOLT1A, HAUS2, HNRNPA3, KCNA5, KIT, KLHL10, METTL17, P2RX4, PDCL, PDGFD, PDXP, PF4, PRDM14, RPL11, SELENOS, SLC6A12, SOX9, SV2A, TERT, THAP11, TSSK3, UBE2N, UCHL1, YWHAB

Column: NIHMS1554664-supplement-Sup_DataSet_4.xlsx-GO_ADHD_FB-Unnamed_155
Genes (35): ACTR2, APOE, BCL2, C7, CHST2, CXCR4, DYSF, FANCC, GIP, HCLS1, HMGB2, KAT5, LSM3, MAPKAPK2, MAPT, MED1, METTL3, MYO7A, NOTCH1, P2RY11, PARP10, PDIA3, PTPN13, REEP2, RHOC, RPS8, SAMTOR, SKOR2, SLC16A1, SLC38A1, SLC6A19, TAL1, TBC1D10C, TFAP2A, ZBTB5

Column: NIHMS1554664-supplement-Sup_DataSet_4.xlsx-GO_ADHD_FB-Unnamed_156
Genes (34): AGT, ARL3, CFAP300, CLTB, E2F6, EPO, EPS8L2, GRIA1, KALRN, KPNA2, LAMB2, LEFTY1, MTMR14, MTUS2, NNMT, NPM2, OVOL2, PLRG1, POU2F1, RAMP3, RELA, RRAGA, SERPINA5, SLC26A9, SLC4A9, SLCO1B3, SLU7, SMAD6, SRP68, STK36, TCF7L2, TERT, TRIM58, TSPYL5

Column: NIHMS1554664-supplement-Sup_DataSet_4.xlsx-GO_ADHD_FB-Unnamed_157
Genes (34): ACO1, CHRND, CSF2, FOXD1, GABRR2, GAS6, GATAD2A, GNA14, HMGB1, HRC, ISG20L2, KCNA2, LEF1, MKKS, MNS1, NCSTN, NKX6-2, NPR2, NUAK2, OVOL1, PDE4D, PDZK1, PIGX, PPIH, PSRC1, RAB6A, SHANK1, SIAH2, SLC24A2, SMARCC1, SPTBN5, TRMT10B, XIRP1, ZEB2

Column: NIHMS1554664-supplement-Sup_DataSet_4.xlsx-GO_ADHD_FB-Unnamed_158
Genes (33): ADAM9, ADCY8, ADGRB1, ASCL1, BBS7, CD34, CFAP157, CNBP, DDN, DDX21, FAM91A1, FLVCR1, GNAQ, HTR2B, ITPR2, KCNE1, KMT2D, NAV1, NOS3, NOXO1, PIGO, PRKCI, PRPF8, PTTG1IP, SERINC1, SHANK2, SKP1, SMAD2, TARS2, TBC1D20, TENM4, TRPM4, TTLL7

Column: NIHMS1554664-supplement-Sup_DataSet_4.xlsx-GO_ADHD_FB-Unnamed_159
Genes (33): ADCY3, ATP6V0E1, ATP7B, CIB1, DDX23, DIAPH1, EDNRB, EIF2S2, FGD4, FOXN4, FXN, GNAQ, HOOK1, INPPL1, INTS3, KASH5, LPAR1, LRRTM1, METTL3, MTA1, MX1, PHETA2, PPARD, PRKD1, RUVBL1, SMAD2, SNRK, SNTB2, SPATA13, SPTA1, TBX6, ZCCHC4, ZFPM2

Column: NIHMS1554664-supplement-Sup_DataSet_4.xlsx-GO_ADHD_FB-Unnamed_160
Genes (33): ADORA1, AGAP1, ARL3, BAP1, C19orf12, CCDC42, CLVS1, CYP4F2, DDIAS, DIS3L, FOXC2, GRK5, ITGB1, KCNJ2, LIF, MAP2K1, NFXL1, PCMTD1, POC1B, PRKCD, PTTG1IP, ROBO2, SART1, SLC26A8, SMARCC2, SORCS3, SRSF1, STC2, STING1, SWI5, TPGS2, TTC7B, ZC3H8

Column: NIHMS1554664-supplement-Sup_DataSet_4.xlsx-GO_ADHD_FB-Unnamed_161
Genes (33): ALCAM, APC, BAHD1, BASP1, BSN, CAMKV, CASP3, CHID1, CIB1, CYP4F12, DGKI, DRD1, FRS2, GUCA1C, IMMT, IRX1, LATS2, LCMT2, MARS1, MRAS, NSMCE3, PLCG1, POLR2D, RHAG, SCN7A, SELENOK, SNRPE, SYT3, TCHP, UBE2U, VDAC2, VGF, WNT4

Column: NIHMS1554664-supplement-Sup_DataSet_4.xlsx-GO_ADHD_FB-Unnamed_162
Genes (33): BAG5, BRAF, CEP162, CITED2, CPNE1, CYP4A11, DDX41, DLG4, DRC2, DUS2, EIF5B, GATA4, GCM2, GRM2, HOXD13, IRX2, JUN, KNG1, KPNA7, LMTK2, MNS1, PDE6G, PIP4K2C, POU4F1, PRMT3, RAB3B, SLC16A10, SOX11, TDRD5, TICRR, TRAPPC6B, TRMT10A, YWHAG

Column: NIHMS1554664-supplement-Sup_DataSet_4.xlsx-GO_ADHD_FB-Unnamed_163
Genes (33): ARHGAP35, BBS4, BBS7, BCAS3, BIN1, CALN1, CDK5, CIART, CLDN16, CPTP, E2F8, FEZF2, GCNT4, INHBB, MAP7, MAPK7, METTL15, MOSMO, MT2A, NAF1, NDUFA13, NMUR2, NPY1R, P2RX2, PDCD6IP, PIP5KL1, POP5, PRKN, SF3A3, SFXN1, SLC22A2, SUZ12, ZNF692

Column: NIHMS1554664-supplement-Sup_DataSet_4.xlsx-GO_ADHD_FB-Unnamed_164
Genes (33): ACAA2, ATP6V1A, CCT7, CDC50A, CDH13, CDH2, DENND5A, FARS2, GATA6, GIP, GM2A, GNG3, GPR18, GPR4, HTR4, KPNA4, PDE6A, POC1B, POLR2G, PRDM10, PTCH1, PYGO2, RAB4A, RCC1, RPS14, SNRNP35, SOX15, TICAM2, TMOD1, UBE2L3, WNK2, WNT7A, ZNF217

Column: NIHMS1554664-supplement-Sup_DataSet_4.xlsx-GO_ADHD_FB-Unnamed_165
Genes (33): AP2A1, CDK5, CDKAL1, CEBPB, CHP1, CLIC5, CTNNB1, DIRAS3, DNAAF11, DYNC1LI2, FZD7, IHH, IRX3, KALRN, LCMT2, MELK, NF2, NOS3, NRIP1, OPRL1, PDE2A, PLA2G4B, PRKD1, PRPF39, SLC41A1, SLC4A3, SSH2, TCHP, TLN1, TLN2, TMEM150A, TP53, TRMT61B

Column: NIHMS1554664-supplement-Sup_DataSet_4.xlsx-GO_ADHD_FB-Unnamed_166
Genes (33): BATF, BCAS3, BCL2L2, CHP1, CHRNB2, CTNNBIP1, DRC2, FADD, GBP2, GSAP, HINFP, ICA1L, JAM3, KLF11, MAPT, NHLRC1, PLA2G4F, RNASE6, RNPC3, RPL7L1, SATB1, SLC22A4, SLC25A23, SLC30A3, SLC4A9, SLITRK5, STK32C, SULF1, TRPC4, TSLIG3B, TTLL4, TWF2, ZNF750

Column: NIHMS1554664-supplement-Sup_DataSet_4.xlsx-GO_ADHD_FB-Unnamed_167
Genes (33): ADAD1, ADIPOQ, BACE1, BBS4, CFL1, CKAP2, CX3CR1, DOC2B, FOXA1, GABRG2, GBP4, ILK, INPP5D, ISG15, LRRK2, METTL15, MIEN1, MYOF, NODAL, NWD1, OVOL1, PLCB1, RAG1, RARS2, S1PR4, SLC18A2, SLC22A5, SMAD4, TACR1, TMEM17, TPT1, ZNF274, ZNF385A

Column: NIHMS1554664-supplement-Sup_DataSet_4.xlsx-GO_ADHD_FB-Unnamed_168
Genes (32): ARAP1, ATF7IP, BDKRB2, BRD4, CCR7, DCUN1D3, DPP4, GTPBP8, IRS1, KCNJ11, KL, LMO1, MAPK7, NOG, NRG1, PLCE1, POLR2K, POM121, RAPSN, RPL38, RUVBL2, SAFB2, SEPTIN12, SF3B3, SHANK1, SLC27A6, SLC9A2, SP3, SPINK1, SPRY2, TRMT61B, TRPM2

Column: NIHMS1554664-supplement-Sup_DataSet_4.xlsx-GO_ADHD_FB-Unnamed_169
Genes (32): APP, ATP23, B2M, CACNB2, CHRNA1, DAG1, EDN2, EMP3, EP400, ETS2, GCNT1, GDF9, GNL3, ING2, IPO4, LHFPL5, LRRK2, MAS1, METTL18, NRG4, ODF2, PDE6B, POLR1C, PRPF40A, RELA, RERE, SHANK2, SLC12A7, SPRY4, TACSTD2, THADA, UTP23

Column: NIHMS1554664-supplement-Sup_DataSet_4.xlsx-GO_ADHD_FB-Unnamed_170
Genes (32): ABCC5, AKT1, ATP13A3, ATP13A4, BRAF, CDK12, CDK5RAP2, CDKN2A, CLN3, ESRRA, EVI5L, EXOSC10, GDNF, GPHRA, HTR3A, OCLN, PEAK1, PELI1, PLA2G1B, RHOBTB3, ROBO2, SETD3, SETDB1, SRC, STRBP, TAF4, TAL1, TDRD12, TMOD3, TOMM7, TSC22D4, ZNF830

Column: NIHMS1554664-supplement-Sup_DataSet_4.xlsx-GO_ADHD_FB-Unnamed_171
Genes (31): ATP6V0B, CEP57, CFAP74, CLCN2, CSPG4, DAPK3, ELAVL4, EPB42, FPR2, GATAD2B, GFM2, GTF3C5, HCN4, INSM1, KIF12, LIME1, LRRK2, NF1, PBX1, PRELID1, QARS1, RAB6A, SLC22A12, SLC22A5, SS18L1, STX3, SWAP70, TOPORS, TRIM28, TRPV5, WNT9B

Column: NIHMS1554664-supplement-Sup_DataSet_4.xlsx-GO_ADHD_FB-Unnamed_172
Genes (32): CTR9, DCTN3, DIRAS2, DPP4, F2RL3, FADD, FASLG, GPR161, HES3, HJV, HSD17B3, ISL2, JAM3, LHX8, MAP1A, MYO18A, PDCD11, PIK3CD, PLK4, PRPF8, PTCH1, RAP1GDS1, RPL4, SCAF8, SETD7, SLC34A3, SLC4A3, SP1, TOMM20L, TRPM1, TYMS, USP47

Column: NIHMS1554664-supplement-Sup_DataSet_4.xlsx-GO_ADHD_FB-Unnamed_173
Genes (32): ATF4, BMPR2, CACNB3, CEP170, DDX23, EGFR, GLS, GNAT2, IGF2R, IKZF1, INTS4, KLC4, MAGI2, MAP2K1, MARF1, MTHFR, MTOR, PDE5A, PEX13, PIP5K1A, PPIL3, PTEN, RARA, RASEF, RGPD4, RHOG, RNF34, SLC22A12, SLC8A2, STAT3, ZBTB4, ZBTB7B

Column: NIHMS1554664-supplement-Sup_DataSet_4.xlsx-GO_ADHD_FB-Unnamed_174
Genes (32): ARF6, CDCA5, CX3CR1, DHX36, DMAP1, EMP2, FBXL5, FSHB, GLIS1, H1-7, HRH4, IL7R, ISY1, KIF13A, KPNA5, LRRTM1, MCHR1, MEI1, PHETA1, PIGG, PSEN2, RAB3GAP1, RPLP2, SLC34A3, STK32A, TAL1, TPM1, TRIAP1, TRPT1, WDPCP, WNT7B, ZYG11A

Column: NIHMS1554664-supplement-Sup_DataSet_4.xlsx-GO_ADHD_FB-Unnamed_175
Genes (31): ABCA4, ANKK1, APLNR, BCL2L1, BMS1, BTC, C1QTNF5, CASQ2, CD151, CSRP3, EN1, GDNF, INPP5D, IPO9, MCRS1, MME, MYOCD, NPHP1, NR1D2, PDCD6, PDPN, POLR2L, POLR3A, PPARG, SCAMP5, SLC25A12, SRFBP1, SUN5, SUZ12, TUBB2A, WDPCP

Column: NIHMS1554664-supplement-Sup_DataSet_4.xlsx-GO_ADHD_FB-Unnamed_176
Genes (31): ADORA1, ATG9A, ATP1B2, C5AR2, DALRD3, DCLK2, FGG, H1-8, HTR1E, IP6K1, KLHL26, LGALS9, NPHP1, PINX1, PKD2, PLEC, PROP1, RAB8B, RPP38, SERPINF1, SLC1A4, SLC26A6, SLX4, SOD1, SPAG16, SPRN, SULF2, TMEM231, TUBB2B, VAX1, WNT4

Column: NIHMS1554664-supplement-Sup_DataSet_4.xlsx-GO_ADHD_FB-Unnamed_177
Genes (30): ABCG2, CPLX1, CYS1, EFCAB7, ERN1, FGA, GAK, GNGT2, GPR183, GTF2E1, H1-0, HAND2, IL23R, KMT2D, MYOM3, NASP, NEDD8, NF1, NR2F1, NUMA1, PCYOX1, PLAAT3, PLD6, PRKCE, RAB5A, SPAG16, SSRP1, SYS1, TMEM114, TMEM165

Column: NIHMS1554664-supplement-Sup_DataSet_4.xlsx-GO_ADHD_FB-Unnamed_178
Genes (30): ADRB2, ASCL3, ASZ1, ATP1B1, ATXN2, CABS1, CDC42BPG, CHRNA10, CMTR2, EXOSC4, FGB, FGF23, FZD2, GNG8, HMGA2, ING2, IPO4, NPY1R, NUSAP1, PDGFA, PDGFRA, RAC3, RUFY1, RXFP2, SCP2, SLAMF6, SLC26A6, SLC5A8, SLIT2, TIMM23B

Column: NIHMS1554664-supplement-Sup_DataSet_4.xlsx-GO_ADHD_FB-Unnamed_179
Genes (27): ADAMTS16, ADGRB1, AHSP, BCL2, CASQ1, CD19, CHRNA5, CPLANE1, CREBRF, FARSA, FKBP1B, FOXO1, H4C16, HSD17B4, KIF23, MYPOP, NEUROD1, P2RX4, PAQR8, RANBP17, RHEBL1, SETD2, SLC35D1, SOSTDC1, TNNI3, TRMT44, VAMP2

Column: NIHMS1554664-supplement-Sup_DataSet_4.xlsx-GO_ADHD_FB-Unnamed_180
Genes (27): BAZ1A, BCL2L1, CD36, CDH2, CMTR2, DCDC2, DEAF1, FES, FEV, GOT1, GRB2, HAUS2, HES5, IPO7, KCNA5, KSR2, MEN1, MSGN1, MYO10, NIFK, NLGN1, OXR1, PLA2G4A, SCG2, SHMT2, TPM3, TUBA1A

Column: NIHMS1554664-supplement-Sup_DataSet_4.xlsx-GO_ADHD_FB-Unnamed_181
Genes (27): ACTA1, APOE, BCL2, CD28, CDK5, DRC5, GNA13, HIC1, IHH, LACRT, LDB1, LRRC49, MMP17, NCAPD3, NUP62, POLR2A, QARS1, RGS2, RPUSD3, SATB1, TENM2, TP53RK, TUBA1C, UBOX5, WNT2B, YWHAG, ZNF16

Column: NIHMS1554664-supplement-Sup_DataSet_4.xlsx-GO_ADHD_FB-Unnamed_182
Genes (27): AGO4, AGT, ASXL1, CALM2, CHRNB1, CORO7, DDX28, DEDD, DLL1, DNLZ, EOMES, EPO, ERBB4, FLI1, GBX1, H2AJ, KMO, MOS, PDE3A, PPP1CC, PTK2B, RAB4B, RELA, SETD3, TBC1D32, TGIF1, TUBGCP4

Column: NIHMS1554664-supplement-Sup_DataSet_4.xlsx-GO_ADHD_FB-Unnamed_183
Genes (26): ADRA1A, CCDC63, CELF3, CEP78, DCDC2, DDX41, DPM3, EEF2, FXN, GPR55, GRK2, KMT5A, MSC, NCKIPSD, NKX6-1, PDGFRA, PELI3, PIK3CD, POU3F3, POU4F1, RGS4, RMDN3, SCN1A, SLC30A1, SPRY4, TRNP1

Column: NIHMS1554664-supplement-Sup_DataSet_4.xlsx-GO_ADHD_FB-Unnamed_184
Genes (27): ADCK5, ANXA1, ATAD5, BACC1, BCL2, CASP3, DEDD2, DLGAP1, EPHX2, FGD2, HRC, HTR2B, IFT54, INPP5E, IQCF1, LRRC51, PEAK3, PHB2, PLA2G2D, PTPN11, RIT2, STAC, STRBP, TSR1, TTLL7, TYW2, ZBTB7A

Column: NIHMS1554664-supplement-Sup_DataSet_4.xlsx-GO_ADHD_FB-Unnamed_185
Genes (26): ADAM19, ADAR, BOK, CAMK2D, CDHR1, CSF1R, DYNC2LI1, EDNRB, FOCAD, GPHRA, IAPP, IHO1, KIF5B, LGR4, MAP3K11, PEX26, PTRHD1, RAB26, RAD17, SLITRK5, SMYD3, SP3, TBC1D32, TLX3, TRPM4, ZFPM1

Column: NIHMS1554664-supplement-Sup_DataSet_4.xlsx-GO_ADHD_FB-Unnamed_186
Genes (26): ANK2, CIB2, DDX51, DIAPH1, DRD2, FMN1, FOXS1, GRINA, HAUS6, HCRTR1, HNF1A, KCNMB3, LRPPRC, PARVB, PLCB1, PLK3, POM121L12, RAB4A, SENP3, SHH, SLC2A1, SMARCA5, STAT5B, TMT1A, TOPAZ1, TSHR

Column: NIHMS1554664-supplement-Sup_DataSet_4.xlsx-GO_ADHD_FB-Unnamed_187
Genes (25): CCL21, CCR2, CEP78, GALR2, GNG4, HNRNPU, HOXB7, IL20RB, MME, NDFIP1, NDUFS6, PELI3, PRKCE, RPL26, SETD4, SIAH2, SLC18A2, SLC19A2, SOX17, TARS3, TBX3, TDRD12, TMEM138, TRIM54, TSHZ1

Column: NIHMS1554664-supplement-Sup_DataSet_4.xlsx-GO_ADHD_FB-Unnamed_188
Genes (24): ABCD3, AVPR1A, C19orf12, CGA, CXCR4, FAM86B1, FEZF2, FZD4, GBX1, GLRA1, GSN, HCRTR2, KIF11, LCK, NKIRAS2, PDE7B, PDIK1L, PDLIM7, POLR3C, POLR3K, PTPN2, PTTG1IP, TMEM218, ZNF746

Column: NIHMS1554664-supplement-Sup_DataSet_4.xlsx-GO_ADHD_FB-Unnamed_189
Genes (24): AMHR2, ARF4, ARL3, CATSPERD, CHRM5, CPSF4L, DPPA3, ENKUR, GABPA, GAPT, HENMT1, HMCN2, IGF2R, IMMT, LEO1, NEUROD2, NOG, RAG1, RAMP3, RPS6KB2, SLC35A3, TMEM138, TRPC6, ZBTB2

Column: NIHMS1554664-supplement-Sup_DataSet_4.xlsx-GO_ADHD_FB-Unnamed_190
Genes (24): ACO1, APOA1, CDC42EP2, CLK2, CLSTN1, DDX42, DLG4, DLG5, DPP4, GCNT4, GPR149, HEY2, HTR7, INPP5J, KIF20B, MC4R, MESP1, PRKN, RHOH, RNF20, SLC37A4, TET3, TFB2M, ZBTB20

Column: NIHMS1554664-supplement-Sup_DataSet_4.xlsx-GO_ADHD_FB-Unnamed_191
Genes (24): CA14, CNOT7, CREB3L1, CTR9, DEAF1, EGLN1, GSTO1, ITGB1, ITPR2, MUC1, NAV2, NIM1K, P4HTM, PARVA, PIGP, PUS10, RAB31, RMDN3, SCLT1, SHROOM3, SNCG, STAT6, TESMIN, TSHZ2

Column: NIHMS1554664-supplement-Sup_DataSet_4.xlsx-GO_ADHD_FB-Unnamed_192
Genes (24): ATP10B, ATP7B, CENPE, CHRNA9, CTNNB1, DRD2, GFM1, GPM6A, GRHL3, HASPIN, IRS2, MAP1A, NDUFA13, NMUR2, NTMT2, PLCE1, PTPN11, RABGAP1L, RPL37A, RPRD2, SATB1, SERPINE2, SIX5, TSEN15

Column: NIHMS1554664-supplement-Sup_DataSet_4.xlsx-GO_ADHD_FB-Unnamed_193
Genes (24): ANXA7, ARG1, ATP2A2, AUTS2, CAPZA3, EEF1AKMT2, ELP6, FER, GATA2, KCNJ2, NANOS3, NKX2-1, PBX3, PCBP3, PDE6A, PFKM, PIP5K1C, RAB3B, RBPJ, RPL10A, SCN2B, TSSK6, TTLL8, TYW1

Column: NIHMS1554664-supplement-Sup_DataSet_4.xlsx-GO_ADHD_FB-Unnamed_194
Genes (24): ALDOA, ARL2, ASCL2, BRIP1, C12orf76, CATSPER3, DPY19L2, ERN1, FGF3, GABARAPL1, GFRAL, GNG8, ICE1, ITGAV, LCMT1, NPM2, PTF1A, RAB24, RAB38, RNASEK, SCLT1, SCO1, SLC16A7, ZFPM1

Column: NIHMS1554664-supplement-Sup_DataSet_4.xlsx-GO_ADHD_FB-Unnamed_195
Genes (24): ADRA2A, AS3MT, CHAF1B, CX3CR1, FGF2, FGF23, FZD9, GAK, GATA4, HCLS1, KCTD13, KIF21A, LSM6, PLA2G4E, POLR2J2, PPDPFL, PTPRO, RAC3, RPS29, SLC12A5, SLC41A1, TEKT5, TSSK6, ZFP90

Column: NIHMS1554664-supplement-Sup_DataSet_4.xlsx-GO_ADHD_FB-Unnamed_196
Genes (24): ANKLE1, C14orf39, CACNA1C, CCNO, CETN3, CSNK1A1L, CXCR2, GDNF, IL10, IQGAP1, ISY1, ITGA1, LRRK2, MCTP1, MFN1, NPC2, NSUN6, PLA2G2A, PLCG1, RAP1GDS1, SAMTOR, SNAI3, STAT3, TRPC4

Column: NIHMS1554664-supplement-Sup_DataSet_4.xlsx-GO_ADHD_FB-Unnamed_197
Genes (24): BAIAP2, CIBAR2, CRTC2, EDNRA, F2R, GCM2, HS6ST1, INTS1, KATNB1, KCNAB1, MYT1L, NOC2L, NSUN6, PAK2, PLD6, RAB33B, ROR2, SLC17A5, TEKT5, TPT1, TRMT9B, TRPC3, TSPAN4, ZP3

Column: NIHMS1554664-supplement-Sup_DataSet_4.xlsx-GO_ADHD_FB-Unnamed_198
Genes (23): ANAPC2, ASAP1, CHRNA5, CXCL9, DNAAF1, GNB2, GSX1, HCAR2, HOMER1, KIFC3, MAPK15, MARS2, MRNIP, MT2A, NR5A1, PDE6B, PHAX, PLA2G2E, PPARA, PTPN1, SCARF2, SEPTIN1, SLC25A2

Column: NIHMS1554664-supplement-Sup_DataSet_4.xlsx-GO_ADHD_FB-Unnamed_199
Genes (21): ATP13A3, CTSV, DCAF13, DNAAF1, GNG12, GPD1L, GPR18, LMTK1, MAP1LC3B, MEIOC, MITF, MRTFA, NLGN1, ONECUT1, PDE1C, PIK3R4, PPFIA3, SLC39A8, SPNS2, TAL1, TNFSF11

Column: NIHMS1554664-supplement-Sup_DataSet_4.xlsx-GO_ADHD_FB-Unnamed_200
Genes (23): CCR4, DAPK1, DRC4, FGD5, FOXD3, GJA1, GTPBP2, HTR1F, KMT2B, ODF1, OPRL1, PGAP1, PLCZ1, PRKAG1, PTCHD3, RBBP4, RNF38, SLC35B1, SNAPC3, SWAP70, TACR3, TRMT9B, WNT10B

Column: NIHMS1554664-supplement-Sup_DataSet_4.xlsx-GO_ADHD_FB-Unnamed_201
Genes (20): ABCC11, CSF1, DMRT1, FLACC1, HELT, HTR1D, LIMK2, LRGUK, NCOR1, NFIA, P2RY1, QNG1, RND1, SIX2, SLC25A23, SLC39A5, SRC, TDRKH, TRPM1, UTRN

Column: NIHMS1554664-supplement-Sup_DataSet_4.xlsx-GO_ADHD_FB-Unnamed_202
Genes (21): CACNA2D1, CAMK1D, CHRNB1, CRY2, GCM1, GNAT2, GPCPD1, GRM8, HTT, IZUMO1, KIF2B, PDE4B, PDGFA, POLG2, RAB43, REL, SOSTDC1, SPAG17, TMBIM6, TRMT10B, ZNF140

Column: NIHMS1554664-supplement-Sup_DataSet_4.xlsx-GO_ADHD_FB-Unnamed_203
Genes (21): BCL2, CHRM4, CLTC, FABP3, FOXF2, GATC, GTF2A1, HRH4, LPAR6, NEUROD1, OBP2B, OPA1, PIGN, RAB37, S1PR4, SAXO1, TBK1, TEX19, TTN, ZFP36L1, ZNF239

Column: NIHMS1554664-supplement-Sup_DataSet_4.xlsx-GO_ADHD_FB-Unnamed_204
Genes (21): APLNR, ARRB1, BAG4, BCAS3, CCR7, CLCC1, GAP43, GNAQ, GPAA1, IKZF1, KCNMA1, METTL21C, PAQR7, PRKCE, PRKD1, PYGO2, RHOD, SCRIB, SGMS1, SNAPC4, ZGPAT

Column: NIHMS1554664-supplement-Sup_DataSet_4.xlsx-GO_ADHD_FB-Unnamed_205
Genes (21): ADIPOQ, C5AR2, CDK10, CDK20, CEBPB, CSNK1D, DDX21, DMBX1, EDN2, EOMES, GHRL, GIPC1, GPR65, HYDIN, ISG15, IZUMO1R, NDUFS3, NEUROD2, PLCG2, TTPA, TUBB8B

Column: NIHMS1554664-supplement-Sup_DataSet_4.xlsx-GO_ADHD_FB-Unnamed_206
Genes (21): ATOH1, ATP13A4, BAP1, CACNA1D, DSCAM, FIGLA, GNG5, GPR88, HES5, HMGB1, INPP5F, LYZL4, METTL3, NCK1, PRKG1, SLC24A4, SLC35F6, SLC36A1, SULF1, TBCD, TMEM165

Column: NIHMS1554664-supplement-Sup_DataSet_4.xlsx-GO_ADHD_FB-Unnamed_207
Genes (21): ADA, BCL10, BCL2, DZIP1L, FOXL2, HRAS, HYDIN, INPP5B, KIT, OR5T1, PBRM1, PDGFRA, PLA2G12A, PML, SCRT2, SH3PXD2B, STK40, STRA6, TRPV5, TRUB1, ZBTB14

Column: NIHMS1554664-supplement-Sup_DataSet_4.xlsx-GO_ADHD_FB-Unnamed_208
Genes (21): ACSL3, ADGRB1, CYP19A1, DZIP1L, GPX1, INSL5, KIF2C, MAFK, MB, NOL3, P2RX4, RAB6A, RAG2, RNF168, RPUSD2, SACM1L, SLIT3, STK31, TMEM175, TRIM63, WASF2

Column: NIHMS1554664-supplement-Sup_DataSet_4.xlsx-GO_ADHD_FB-Unnamed_209
Genes (21): ADCY5, ARL4D, AUTS2, BCL2L2-PABPN1, CARD11, CD36, CEP170, CFAP298, DIS3L, F2RL3, GJC1, H2AZ1, LHCGR, OSBP2, PDPK1, PIK3R4, RNF207, SLC12A4, SMAD2, TLR9, ZNF536

Column: NIHMS1554664-supplement-Sup_DataSet_4.xlsx-GO_ADHD_FB-Unnamed_210
Genes (20): AFG3L2, ATF4, BTBD9, DMTN, DRC7, EML4, FOXC2, LACRT, LDB1, PELI1, PI4KA, RBP4, ROBO2, SLC12A5, SMAD3, SNCG, SREBF2, STC1, TUBB6, WDR82

Column: NIHMS1554664-supplement-Sup_DataSet_4.xlsx-GO_ADHD_FB-Unnamed_211
Genes (19): AGT, ARHGAP35, ATP8A1, CALM2, CFAP298, CIB1, CNTN2, DAB1, DIRAS1, DSCAML1, IDH1, L3MBTL3, MAP3K5, MARS1, MCHR1, MXD3, PITX2, SLC39A6, TNNI1

Column: NIHMS1554664-supplement-Sup_DataSet_4.xlsx-GO_ADHD_FB-Unnamed_212
Genes (19): ABCC10, ADCYAP1, ARHGAP35, BMPR1B, CFAP410, CLN6, CNTNAP2, DYNC1LI1, EGLN1, GNG7, KCND2, KCNE2, MAFB, MYBL1, NIPBL, OLIG3, PIM3, SCRT2, URM1

Column: NIHMS1554664-supplement-Sup_DataSet_4.xlsx-GO_ADHD_FB-Unnamed_213
Genes (19): ACTC1, CACNA1A, CITED2, CSRP3, DUS2, ERBB4, GIGYF2, GPR55, HMX1, LEF1, NEK8, RHOG, SEPTIN5, SEZ6L2, SLC35B3, SRPRB, TLK1, VAV2, ZPBP2

Column: NIHMS1554664-supplement-Sup_DataSet_4.xlsx-GO_ADHD_FB-Unnamed_214
Genes (19): ATP1B2, CALM3, CDC42BPB, DHH, DMRTA1, ETV3L, GATA2, GOT2, HTR2B, KLHL32, LGR4, NICN1, POP5, RAD21, SHANK2, STAC3, TRPM2, TUFM, UBXN10

Column: NIHMS1554664-supplement-Sup_DataSet_4.xlsx-GO_ADHD_FB-Unnamed_215
Genes (19): ALPK2, APP, BRCA2, CHRNB2, CRHBP, GCNT4, GIMAP7, H1-7, ISCU, KNCN, LAT, NEDD8, POLR2G, SLC10A2, STK36, SVEP1, SYN3, ZFPM1, ZNF350

Column: NIHMS1554664-supplement-Sup_DataSet_4.xlsx-GO_ADHD_FB-Unnamed_216
Genes (19): ABCC4, BACE1, BOD1, CFAP100, CHRNA10, DEAF1, DHRS3, EDNRB, FANCA, GAS1, GPR32, LCMT2, MYL3, MYOCD, RAB39A, STKLD1, TNFRSF13B, WRN, ZNF224

Column: NIHMS1554664-supplement-Sup_DataSet_4.xlsx-GO_ADHD_FB-Unnamed_217
Genes (18): ADCYAP1, BSPH1, DYNLT1, EIF2S3B, GRK5, GSX2, IFT122, IREB2, KCNA2, LYN, METTL15, NSD1, PCLO, SLC25A19, SYPL2, TNNI3, TPCN2, UBXN10

Column: NIHMS1554664-supplement-Sup_DataSet_4.xlsx-GO_ADHD_FB-Unnamed_218
Genes (17): APBB1, ATP1B1, CFAP36, CIB2, ELP5, GATA6, HOXC10, IL1B, JUN, KCNA5, KCNJ3, MAP3K3, MAPT, PRKCD, RAP2B, TRIM55, ZP3

Column: NIHMS1554664-supplement-Sup_DataSet_4.xlsx-GO_ADHD_FB-Unnamed_219
Genes (17): ACTG2, APOE, BMPR2, CFAP100, GREB1L, NLRP10, P2RX2, POC1A, RMI1, RNF169, SERPINA5, SLC25A23, SMAD1, SOX2, SYBU, TMCO1, VMA22

Column: NIHMS1554664-supplement-Sup_DataSet_4.xlsx-GO_ADHD_FB-Unnamed_220
Genes (17): ARRB2, BMP10, CATSPER4, CDKL4, EPO, HAUS6, HTR1D, IFT122, IQUB, NEUROG1, SHISA7, SLC31A2, SMAD3, SRPRA, TRMT61B, WNK4, XCL1

Column: NIHMS1554664-supplement-Sup_DataSet_4.xlsx-GO_ADHD_FB-Unnamed_221
Genes (16): BBS12, BEST3, CASQ1, CNR2, EML3, EXOSC1, GBP6, KIF27, LMOD3, MBD6, RHO, SLC31A1, SMAD4, SOX1, SYCP2, TSSK2

Column: NIHMS1554664-supplement-Sup_DataSet_4.xlsx-GO_ADHD_FB-Unnamed_222
Genes (17): ABL2, ATP1A1, ATP6V1G1, DNAAF2, EXOSC10, GRM7, HRC, INCENP, MX2, NKX2-5, NUDT21, PLA2G5, SLC9B1, SOD1, SRC, STK38L, UTS2R

Column: NIHMS1554664-supplement-Sup_DataSet_4.xlsx-GO_ADHD_FB-Unnamed_223
Genes (17): ADORA2A, AKT1, ARF6, FEZ1, GPR88, HDGFL2, MYC, PROK2, QARS1, S100A8, SLC6A9, SLC9B2, TBX1, TRPM4, TSSK1B, TUBA8, YTHDF2

Column: NIHMS1554664-supplement-Sup_DataSet_4.xlsx-GO_ADHD_FB-Unnamed_224
Genes (17): ADARB1, ATF4, CALM2, CCL21, CEP57, CSNK1E, HR, LMOD1, NEK7, OLIG1, OR5T1, PLK4, POC1A, SEPTIN9, SLC34A1, SYCP1, TP53RK

Column: NIHMS1554664-supplement-Sup_DataSet_4.xlsx-GO_ADHD_FB-Unnamed_225
Genes (16): ADORA1, BICD1, CCN1, CLP1, GDF3, GPR17, HCRTR2, HHIP, LDLR, MYO1A, PCDHB11, PLCB1, PPT1, SEPTIN5, SOX14, ZNF830

Column: NIHMS1554664-supplement-Sup_DataSet_4.xlsx-GO_ADHD_FB-Unnamed_226
Genes (16): APOE, ATL3, CPAP, DIAPH1, GALR2, IQUB, LHX9, MTOR, MYO5A, POU3F2, RELA, SIN3A, SLMAP, TRPC6, TRPM8, TUBA1A

Column: NIHMS1554664-supplement-Sup_DataSet_4.xlsx-GO_ADHD_FB-Unnamed_227
Genes (16): ADSS1, AGTR1, APOC1, ARNT, BRD3, DST, GRIN2A, JAG2, KIF27, NDFIP1, SIPA1L1, SLC37A4, TEKT1, TOPAZ1, UBE2J1, UCN

Column: NIHMS1554664-supplement-Sup_DataSet_4.xlsx-GO_ADHD_FB-Unnamed_228
Genes (16): ANKS6, ATP8B3, BTBD9, C19orf12, C2CD3, FABP9, GNG2, KCNMB2, RMDN3, SNAPC5, TRPC1, TUBA3E, VASH2, WT1, ZC3H12A, ZNF274

Column: NIHMS1554664-supplement-Sup_DataSet_4.xlsx-GO_ADHD_FB-Unnamed_229
Genes (16): ADAM15, AK8, ARL4C, DLGAP2, GUCY1A1, HAUS1, HDAC3, IMMT, NR2F2, PLCE1, SLC27A1, SMAD2, SNCA, TBX1, TCTN2, TSSK2

Column: NIHMS1554664-supplement-Sup_DataSet_4.xlsx-GO_ADHD_FB-Unnamed_230
Genes (16): AGBL2, ANXA7, ARC, CAMK2D, CEP120, CLDN5, DLG4, ITGA2, JAKMIP1, MLLT3, PTCH1, RAB13, RAB42, SLC7A10, TSLIG1, TSSK1B

Column: NIHMS1554664-supplement-Sup_DataSet_4.xlsx-GO_ADHD_FB-Unnamed_231
Genes (16): ANK2, ARL13B, CNTN2, COLQ, IFTAP, ITGAV, JMJD1C, MYT1L, NUP210L, POLR2L, RASSF3, SLC34A1, TBX20, TESMIN, TUBB4B, WEE2

Column: NIHMS1554664-supplement-Sup_DataSet_4.xlsx-GO_ADHD_FB-Unnamed_232
Genes (16): CATSPERZ, CCDC68, CEBPB, HNRNPU, KCND2, LRRK2, MITF, NLGN1, NMUR2, PGAM2, REN, RPS27, SLC30A5, SLC40A1, SLC6A6, SYT3

Column: NIHMS1554664-supplement-Sup_DataSet_4.xlsx-GO_ADHD_FB-Unnamed_233
Genes (16): CEND1, CORT, DRC10, ETNK2, FGF2, G6PC1, GPER1, GPR6, HINFP, IMP3, NEIL2, NUGGC, PDE6A, WNT7B, YWHAG, ZGLP1

Column: NIHMS1554664-supplement-Sup_DataSet_4.xlsx-GO_ADHD_FB-Unnamed_234
Genes (16): ANKRD2, ANO1, CATSPER2, CCSAP, DALRD3, EGFR, FAM161A, LSAMP, OSR1, RABL6, RAP1GDS1, SCO1, SHANK3, SLC26A6, SP3, SPN

Column: NIHMS1554664-supplement-Sup_DataSet_4.xlsx-GO_ADHD_FB-Unnamed_235
Genes (16): ARHGAP42, BTBD18, CA6, DOC2B, EXOSC4, GDF7, GNB1L, HES5, LDHC, PKHD1, RAB40C, RELA, SKA1, SLC39A4, SLC41A1, TRPC3

Column: NIHMS1554664-supplement-Sup_DataSet_4.xlsx-GO_ADHD_FB-Unnamed_236
Genes (15): CACNB2, CXCL9, DLL1, ETV5, FARSA, GRAMD2B, MAPT, NKIRAS1, NOC3L, S1PR1, SLC39A12, SLC6A11, TEKT1, TMF1, TRPC4

Column: NIHMS1554664-supplement-Sup_DataSet_4.xlsx-GO_ADHD_FB-Unnamed_237
Genes (14): C2CD3, CTR9, DNM3, EAF2, GSTO1, INSM1, LPAR3, P2RX2, PLD6, PPARG, SCN3B, SLC39A8, SPAG17, TPT1

Column: NIHMS1554664-supplement-Sup_DataSet_4.xlsx-GO_ADHD_FB-Unnamed_238
Genes (15): CNNM2, DNAI2, GFRAL, MTOR, PDE6B, PER2, PLCZ1, PSTK, SAXO1, SLIT2, SMARCC1, SPESP1, TPM4, TTC21A, TUBA3C

Column: NIHMS1554664-supplement-Sup_DataSet_4.xlsx-GO_ADHD_FB-Unnamed_239
Genes (14): ADM, ATP13A3, CFAP46, EIF2B5, JSRP1, KIF5A, MEI4, PRKRA, SHISA7, SLC39A5, SLC52A1, STAT5B, TCTN2, ZNF521

Column: NIHMS1554664-supplement-Sup_DataSet_4.xlsx-GO_ADHD_FB-Unnamed_240
Genes (15): ARL13B, ATL1, DAPK3, DRD2, FAM161B, GAP43, KMT2B, LEMD3, PPA1, QRFP, SCP2D1, SFRP2, SOX18, SWAP70, TMBIM6

Column: NIHMS1554664-supplement-Sup_DataSet_4.xlsx-GO_ADHD_FB-Unnamed_241
Genes (14): CFAP53, CTBP2, EEF2, GJB4, GPN1, JPH2, LPAR6, NDUFS6, OLIG2, POLR2A, SERINC3, TACR3, TRPM1, WHAMM

Column: NIHMS1554664-supplement-Sup_DataSet_4.xlsx-GO_ADHD_FB-Unnamed_242
Genes (14): BDKRB2, CCT8, EBF2, FAM161A, GM2A, GNAT2, ITPR1, METTL21C, NOP10, OPA1, RAG2, RSPH9, SRD5A1, SYT4

Column: NIHMS1554664-supplement-Sup_DataSet_4.xlsx-GO_ADHD_FB-Unnamed_243
Genes (14): ADARB1, CACNA1C, CENPS, CNGB3, GPR65, HRH4, MYL1, NMUR2, NTF4, RAB12, RSPO3, SSH3, TIAM1, TYW2

Column: NIHMS1554664-supplement-Sup_DataSet_4.xlsx-GO_ADHD_FB-Unnamed_244
Genes (14): ANK3, APLNR, ARL2, ATP8A2, CCDC63, CHRM1, EGFR, HTT, PRKDC, PROP1, RADIL, SLC24A4, TBL3, TTLL6

Column: NIHMS1554664-supplement-Sup_DataSet_4.xlsx-GO_ADHD_FB-Unnamed_245
Genes (13): ABLIM3, AKAP6, C5AR2, GBP7, GDNF, GNRH1, KIF5B, MYO5A, NOC4L, PML, SMAD2, TRIM63, TRPC4

Column: NIHMS1554664-supplement-Sup_DataSet_4.xlsx-GO_ADHD_FB-Unnamed_246
Genes (13): BRF1, CA1, DMBX1, DNAH3, DRD3, FOXC2, GNAT3, IQCB1, NOL3, NPNT, PKHD1, STAR, TMEM165

Column: NIHMS1554664-supplement-Sup_DataSet_4.xlsx-GO_ADHD_FB-Unnamed_247
Genes (13): ADRB2, CEP83, DPP4, EDNRA, INTS5, NOTCH1, PDGFRA, PDPK1, PGK2, POLE, RAB6C, SLC38A2, SYNJ1

Column: NIHMS1554664-supplement-Sup_DataSet_4.xlsx-GO_ADHD_FB-Unnamed_248
Genes (13): ADM, AFG3L2, ARC, BBS1, DDX51, GNG10, JUN, MROH2B, P2RX4, PTAFR, SLCO1B1, TMEM178A, TPPP3

Column: NIHMS1554664-supplement-Sup_DataSet_4.xlsx-GO_ADHD_FB-Unnamed_249
Genes (13): CALM3, CD36, CEP135, DNAI2, DNAJC25-GNG10, MMP17, PTH, SLC39A6, SPX, ST14, TACR3, TARS3, ZNF354B

Column: NIHMS1554664-supplement-Sup_DataSet_4.xlsx-GO_ADHD_FB-Unnamed_250
Genes (12): ADAMTS8, ADCYAP1, APRT, ARID5B, CFAP46, CHRNB1, CKAP5, GJA1, LACRT, PCNT, SP1, SUZ12

Column: NIHMS1554664-supplement-Sup_DataSet_4.xlsx-GO_ADHD_FB-Unnamed_251
Genes (12): ADRA1B, DRC3, GJA1, GPR52, H1-8, MYBL1, RHOG, RUSC1, SLC30A6, SLC37A2, SMAD4, TUBB3

Column: NIHMS1554664-supplement-Sup_DataSet_4.xlsx-GO_ADHD_FB-Unnamed_252
Genes (12): ADORA2B, ANXA1, BCL2L11, CACNA1A, CFAP53, EPS8L2, FOXO6, GATA2, GRM1, MAPT, RACGAP1, SLC9A5

Column: NIHMS1554664-supplement-Sup_DataSet_4.xlsx-GO_ADHD_FB-Unnamed_253
Genes (12): AGT, ANO6, ATXN1L, BMP6, HNF1A, KLHL21, LIN28B, LMOD2, RSPH9, SLC25A27, SOD1, TSHZ1

Column: NIHMS1554664-supplement-Sup_DataSet_4.xlsx-GO_ADHD_FB-Unnamed_254
Genes (12): CACNA2D1, DNHD1, EGLN1, GAA, GRK2, KIF26B, MERTK, P2RX4, RCC1, RPL14, SELENOP, TRPM2

Column: NIHMS1554664-supplement-Sup_DataSet_4.xlsx-GO_ADHD_FB-Unnamed_255
Genes (12): ADAMTS1, ADAT2, APP, CD36, CDC42EP4, DISC1, EVC2, GPR55, KCND3, MAPK15, SHANK3, THY1

Column: NIHMS1554664-supplement-Sup_DataSet_4.xlsx-GO_ADHD_FB-Unnamed_256
Genes (12): CCDC63, GPR32, HTR2B, JPH3, KMT2B, MAPK15, NMUR1, PNPLA8, POLR2A, TEKT4, WNT7A, YRDC

Column: NIHMS1554664-supplement-Sup_DataSet_4.xlsx-GO_ADHD_FB-Unnamed_257
Genes (11): ADCY5, ADRA1D, GLS2, ISCU, NEUROG1, NODAL, PBXIP1, SPATA13, SYPL2, TAF13, UBASH3B

Column: NIHMS1554664-supplement-Sup_DataSet_4.xlsx-GO_ADHD_FB-Unnamed_258
Genes (10): ATP1B1, CCT3, EDNRB, GHRL, GRIA1, IQCB1, MAK16, RP1L1, SHMT2, SNTB1

Column: NIHMS1554664-supplement-Sup_DataSet_4.xlsx-GO_ADHD_FB-Unnamed_259
Genes (11): AGT, CEP83, CLASP2, GRK2, IREB2, MMP14, NUDT16, SLC24A2, TACSTD2, TMCO1, TSHZ2

Column: NIHMS1554664-supplement-Sup_DataSet_4.xlsx-GO_ADHD_FB-Unnamed_260
Genes (11): CIB2, CIMAP3, CLRN1, FAM110C, KIT, MCU, RPL10A, SATB1, TTYH3, VEGFB, XCL1

Column: NIHMS1554664-supplement-Sup_DataSet_4.xlsx-GO_ADHD_FB-Unnamed_261
Genes (11): BBS1, CASQ1, CDK10, CXCL13, EPRS1, JUP, KIF15, RUVBL2, TYW1, VMA22, WDR19

Column: NIHMS1554664-supplement-Sup_DataSet_4.xlsx-GO_ADHD_FB-Unnamed_262
Genes (11): ABL2, CATSPERD, DEDD, DNAH14, EP400, LRRC8A, MAP9, NPTN, SLC31A2, TCAP, TRIM71

Column: NIHMS1554664-supplement-Sup_DataSet_4.xlsx-GO_ADHD_FB-Unnamed_263
Genes (11): ARAP1, ATP2A2, BTBD18, CATSPER1, GHRL, H3C13, S100A8, SHROOM1, SLC31A1, STXBP1, WNT9B

Column: NIHMS1554664-supplement-Sup_DataSet_4.xlsx-GO_ADHD_FB-Unnamed_264
Genes (11): ARF1, ATP2B2, ATP6V1G1, CFAP73, CLTB, DES, KIF6, NUPR2, RPS28, SLC22A7, STC1

Column: NIHMS1554664-supplement-Sup_DataSet_4.xlsx-GO_ADHD_FB-Unnamed_265
Genes (11): CALM2, CDK5, FANCM, HOXB13, MYC, NPPA, NSUN6, SLC22A23, SPPL3, TMEM17, TTLL11

Column: NIHMS1554664-supplement-Sup_DataSet_4.xlsx-GO_ADHD_FB-Unnamed_266
Genes (11): CCL21, EIF6, GPR17, H1-0, KCNE3, KIF27, RIPK1, SLC30A2, TMEM216, TMEM80, UBE2Q1

Column: NIHMS1554664-supplement-Sup_DataSet_4.xlsx-GO_ADHD_FB-Unnamed_267
Genes (11): CETN1, CNNM4, HCRTR2, KLHL10, MARS2, REEP3, SHTN1, SLCO2B1, SPHK1, SUPT5H, TRPM8
